Paper: PMC11459149
Source: Rummagene, which extracts columns of genes from supplementary tables. Genes are given as human symbols even where the study used another organism, and not in the table's order.

Column: pnas.2403646121.sapp.pdf-0-Gene
Genes (9): MAP3K14, MAP3K21, TAOK2, MAP3K19, MAP3K20, TAOK1, MAP3K13, MAP3K15, TAOK3
